Paper: PMC7099631
Gene lists read by software from the paper's tables and supplementary files (Rummagene). Names were converted to human gene symbols, whatever the organism studied; row order is not kept.

Column: pgs-18-1401-s1.docx-0-Gene; pgs-18-1401-s1.docx-1-Gene
Caption: Click here for additional data file
Genes (6): SLCO1A2, SLCO2B1, ABCC4, ABCB1, SLCO1B1, SLCO1B3
